Paper: PMC3894150
Gene lists read by software from the paper's tables and supplementary files (Rummagene). Names were converted to human gene symbols, whatever the organism studied; row order is not kept.

Column: Additional_Tables_6-8-11782.xlsx-Add_Table_6_-_EWS-EWS; Additional_Tables_6-8-11782.xlsx-Add_Table_7_-_CFS-CFS; Additional_Tables_6-8-11782.xlsx-Add_Table_8_Ultrasound_-_Genes-EWS-96; Additional_Tables_6-8-11782.xlsx-Add_Table_8_Ultrasound_-_Genes-CFS-96; Additional_Tables_6-8-11782.xlsx-Add_Table_8_Ultrasound_-_Genes-EWS-167; and 3 more
Caption: adjusted for the fixed effects, was conducted using the PROC CORR procedure of SAS (**Additional Tables 6, 7 and 8**)  Additional Tables 6Additional Tables 7Additional Tables 8
Genes (36): ACLY, ADIPOQ, ADIPOR2, BMP2, CD36, CEBPA, CEBPB, CEBPD, DGAT2, DLK1, ELOVL6, FABP4, FASN, FOXC2, FOXO1, HEY1, INSIG1, LEP, LEPR, LPL, MID1IP1, MLXIPL, NCOR1, NCOR2, NR2F2, PCK1, PNPLA2, PPARG, SCD, SMAD1, SMAD6, SREBF1, THRSP, WNT10B, YY1, ZNF423

Column: Additional_Tables_1-5_and_Figs_1-2-11782.docx-2-Gene
Caption: matter intake (DMI) and ADG were used to estimate feed conversion efficiency (gain/feed; kg/kg; **Additional Table 1**)  Additional Tables 1Additional Tables 2Additional Tables 3Additional Tables 4Additional Tables 5Additional Figure 1Additional Figure 2
Genes (16): ACLY, ADIPOQ, ADIPOR2, BMP2, CD36, CEBPA, CEBPB, CEBPD, DGAT2, DLK1, ELOVL6, FABP4, FASN, FOXC2, FOXO1, HEY1

Column: Additional_Tables_1-5_and_Figs_1-2-11782.docx-3-Gene
Genes (23): INSIG1, LEP, LEPR, LPL, MID1IP1, MLXIPL, MTG1, NCOR2, NR2F2, PCK1, PNPLA2, PPARG, RPS15A, SCD, SLC2A4, SMAD1, SMAD6, SREBF1, THRSP, UXT, WNT10B, YY1, ZNF423

Column: Additional_Tables_1-5_and_Figs_1-2-11782.docx-4-Gene
Genes (26): ACLY, ADIPOR2, BMP2, CEBPA, CEBPB, CEBPD, DGAT2, DLK1, ELOVL6, FOXC2, FOXO1, HEY1, LEP, LEPR, LPL, MLXIPL, NCOR1, NCOR2, PCK1, PNPLA2, SMAD1, SMAD6, SREBF1, WNT10B, YY1, ZNF423

Column: Additional_Tables_1-5_and_Figs_1-2-11782.docx-5-Additional_Table_5_Sequencing_results_of_genes_using_BLASTN_from_NCBI_against_nucleotide_collection_nr_nt_with_total_score
Genes (26): ACLY, ADIPOQ, BMP2, CEBPA, CEBPB, CEBPD, DGAT2, DLK1, ELOVL6, FOXC2, FOXO1, HEY1, LEP, LEPR, LPL, MID1IP1, MLXIPL, NCOR1, NCOR2, PCK1, PNPLA2, SMAD1, SMAD6, WNT10B, YY1, ZNF423
